Paper: PMC3849070
Gene lists read by software from the paper's tables and supplementary files (Rummagene). Names were converted to human gene symbols, whatever the organism studied; row order is not kept.

Column: 2045-824X-5-17-S3.xlsx-Sheet1-Unnamed_2
Caption: We further analyzed the tumors by gene expression profiling using HG-U1**3**  Additional file 3Genes up/down regulated in NGP-N1D+BV, NGP-N1D, NGP-LacZ+BV tumors  Click here for file
Genes (238): ABCA12 ABCA5 ABR ACTA2 ADM ALK ANO3 ARHGEF28 ARID5B ASB13 ASCL1 ATP1A1 ATXN1 AVEN AVIL BAMBI BHLHE40 BMP7 BNIP3 BRIP1 CA12 CALB1 CAMTA1 CAPN2 CD9 CDH6 CDKAL1 CDO1 CITED1 CORO2B CSGALNACT1 CTDSPL CUX2 CYP1B1 DACT1 DBH DDIT4 DDR1 DKK1 DNAJB1 DPT DPYSL3 DSG2 DSTYK DUSP6 EFS EIF1AX ELK3 ENGASE EPAS1 ERBB4 ETV1 ETV5 F12 FBP1 FBXO28 FGF13 FKBP1B FLRT2 FMOD FOLR1 FZD7 GABBR2 GAL GALNT1 GATA6 GCA GGPS1 GJA1 GLRX2 GPM6A GPM6B GPR137B GRM8 HAND1 HAUS6 HEY1 HLX HMGN5 HOXA10 HOXA11 HOXA5 HOXA9 HRK HSPA1A HSPA6 HTRA1 IFI44 IGFBP5 INTS7 ITSN2 JAG2 KANK2 KCNG1 KCNJ8 KCNQ2 KCNS3 KLF4 LAMP5 LBH LEF1 LHFPL6 LHX2 LMO3 LRRN3 LTBP3 LYPLA1 MAD1L1 MAGEA12 MAGEA3 MAGEA6 MANSC1 MAOA MAP2 MAPT MATN2 MCM4 METRN MFAP3L MGLL MMP11 MRPS14 NAP1L3 NDUFA5 NEBL NPTX1 NPY2R NR2F2 NR4A2 NRN1 NRP1 P3H4 P4HA1 P4HA2 PAX6 PCLO PDE4D PDE9A PDIA2 PDK1 PDLIM3 PDS5A PIR PKP2 PLOD2 PLPP3 PLXNA2 PMP22 POU4F2 PPFIBP2 PRELID3B PRKACB PRKAR1A PRKCZ PRKDC PROM1 PROX1 PRPH PSEN2 PSPH QTMAN RAB29 RAB31 RABIF RAP2C RCN1 RCOR3 RELN RFTN1 RGL1 RGS3 RGS4 RGS5 RPL15 RPL37A RUNDC3B RYR2 SAPCD1 SCPEP1 SEC24D SEMA3C SEZ6L SFRP1 SH3BGRL SHC3 SIM2 SKIC3 SLC27A2 SLC6A2 SLIT1 SMAD3 SMAD9 SMARCA5 SNX10 SORBS1 SPARC SRGAP2 STC1 STX3 STX7 SUSD4 TAOK3 TARBP1 TBX2 TCAF1 TCEA2 TFAP2B TFPI2 THOC6 TIA1 TJP2 TMA16 TMED7 TMEFF1 TMEM158 TMEM185B TMEM35A TMEM45A TMOD1 TNFAIP6 TOX3 TUBB6 TYRP1 UFL1 VASH2 VEGFA VSNL1 WDR26 XK YEATS4 ZBTB20 ZEB2 ZMAT4 ZMYM2 ZMYND8 ZNF43 ZNF85 ZNF91
